Paper: PMC12436265
Gene lists read by software from the paper's tables and supplementary files (Rummagene). Names were converted to human gene symbols, whatever the organism studied; row order is not kept.

Column: 432_2025_6296_MOESM1_ESM.xlsx-Unique_Transcription_Factors-Activates_protein
Genes (11): ABCG2, BMAL1, CEBPA, CPT1B, CXCR2, FABP4, IL10, JUN, NR1D1, PPARGC1A, UCP1

Column: 432_2025_6296_MOESM1_ESM.xlsx-Unique_Transcription_Factors-Predicted_Transcription_Factor_of_IL-17C
Genes (291): AHR, ARID1B, ARID3A, ARID4B, ARNT, ASH2L, ATF1, ATF2, ATF3, ATF4, ATF7, BACH1, BATF, BCL11A, BCL6, BCL6B, BCLAF1, BCOR, BHLHE40, BMI1, BRCA1, CBFA2T2, CBFA2T3, CBFB, CBX1, CBX3, CC2D1A, CEBPA, CEBPB, CEBPG, CHD1, CHD2, CHD4, CREB1, CREM, CSDE1, CTBP1, CTCF, CUX1, DACH1, DIDO1, DMAP1, DNMT1, DNMT3B, DPF2, E2F4, EBF1, EED, EGR1, EGR2, EHMT2, ELF1, ELF3, ELK1, EMSY, EP300, EP400, ERF, ESRRA, ETS1, ETV4, ETV6, FEZF1, FOXA1, FOXA2, FOXA3, FOXK2, GABPA, GABPB1, GATAD1, GATAD2A, GATAD2B, GLIS1, GLIS2, GMEB1, GTF2F1, HCFC1, HDAC1, HDAC2, HDGF, HES1, HHEX, HLTF, HMG20A, HNF4A, HNF4G, HNRNPL, IKZF1, IKZF2, IKZF5, IRF2, IRF9, JUNB, KAT7, KAT8, KDM1A, KDM4B, KDM5A, KDM6A, KHSRP, KLF1, KLF10, KLF11, KLF16, KLF17, KLF5, KLF6, KLF8, KLF9, KMT2B, L3MBTL2, LARP7, LEF1, MAFG, MAFK, MAX, MAZ, MBD1, MBD2, MCM3, MCM5, MCM7, MEIS2, MGA, MIER1, MIER2, MIER3, MIXL1, MLLT1, MLX, MNT, MTA1, MTA2, MTA3, MXD3, MXD4, MYC, MYNN, NBN, NCOR1, NFATC1, NFE2, NFIA, NFIB, NFIC, NFIL3, NFKBIZ, NFXL1, NFYC, NKRF, NONO, NR2C1, NR2F1, NR2F2, NR2F6, NRF1, NUFIP1, OSR2, PATZ1, PAX5, PHF20, PHF21A, PHF8, PKNOX1, PML, POLR2A, POLR2B, PRDM1, PRDM10, PRDM2, PRDM4, RAD21, RAD51, RARA, RB1, RBFOX2, RBM22, RBPJ, RCOR1, RCOR2, RELB, REST, RFX5, RFXANK, RLF, RNF2, RUNX3, RXRA, RXRB, SAFB, SAP130, SIN3A, SIN3B, SIX5, SKI, SKIL, SMAD4, SMAD5, SMARCA4, SMARCA5, SMC3, SNIP1, SOX13, SOX5, SOX6, SP1, SP2, SP3, SP5, SP7, SPI1, SREBF1, SRF, STAT1, SUPT5H, TAF1, TARDBP, TBL1XR1, TBP, TBX3, TCF12, TCF7, TEAD1, TEAD2, TEAD3, TFAP4, TFDP1, TFE3, TGIF2, THAP11, TOE1, TRIM22, TRIM24, TRIM28, UBTF, USF1, USF2, WT1, XRCC5, YBX3, YY1, YY2, ZBTB10, ZBTB11, ZBTB17, ZBTB2, ZBTB20, ZBTB21, ZBTB25, ZBTB26, ZBTB33, ZBTB40, ZBTB48, ZBTB6, ZBTB7A, ZBTB8A, ZEB2, ZFHX2, ZFP36, ZFX, ZGPAT, ZHX2, ZKSCAN1, ZKSCAN8, ZMYM3, ZNF121, ZNF18, ZNF2, ZNF207, ZNF217, ZNF239, ZNF24, ZNF335, ZNF354B, ZNF398, ZNF444, ZNF48, ZNF511, ZNF580, ZNF592, ZNF600, ZNF629, ZNF644, ZNF660, ZNF664, ZNF687, ZNF692, ZNF792, ZSCAN29, ZSCAN9, ZXDB
